Source: Rummagene, which extracts columns of genes from supplementary tables. Genes are given as human symbols even where the study used another organism, and not in the table's order.

Genes (5): PTGS2, GPX4, ACSL4, GAPDH, FTH1
Column: ijn-19-13593.nxml-Table_1-Gene

Paper: PMC11669047
